Gene lists read by software from the paper's tables and supplementary files (Rummagene). Names were converted to human gene symbols, whatever the organism studied; row order is not kept.

Genes (421): IFI6 PHC2 IMP4 HS3ST3A1 BCL2L1 FOXQ1 MFAP2 DPH2 DLC1 NOL6 KLC3 ADAM19 DSCAM ID1 SYT5 GPR3 TCOF1 VEGFC PRR5L PLEKHN1 DCTPP1 FSCN1 DOK7 SACK1A SPHK1 DUSP6 PXN KCNJ15 ARMC6 PLXNA2 SPRR2A HBA2 TMEM171 ADM5 NGF GPSM3 GJB5 PTHLH S100A9 CSF3 CCDC9B EEF1AKMT4 ID4 UFSP1 NTSR1 RRP7A GEMIN4 THBS1 FARSA ATAD3B GRAMD1B FZD8 A2ML1 ADRA2C NCF2 IGSF9B CARD11 ASPNAT GJB4 MAPKAPK3 MYC HPDL EFR3B TTLL11 FLNB MAFK HAS3 CDC42EP2 KLF16 NOP56 CORO1A CTU2 SLC19A1 RRS1 TMEM158 EPHA2 RRP1 CYP27B1 HMGA2 LOC102724159 NOP16 MARCKSL1 S100A8 EN2 GNA15 TFAP4 RRP9 IL1B PPIF DLL3 WDR4 DUSP4 SPRED3 YDJC TNFAIP3 NOG KIAA0040 RDH13 MYBBP1A ZFP36L1 STEAP1 PLK3 ASB1 SDCBP2 F8A3 ZNF320 FJX1 PGBD5 SH2D5 AMIGO2 POLM SPNS2 P2RX5 TNFRSF6B PYCR3 N4BP3 SRM TGM2 ACTN1 CHST2 ISG20L2 TUBAL3 LRRC3 IKZF3 HS3ST2 URB2 BCAR3 DHRS2 ALPP UTP4 ARNT2 LY6K HBQ1 S100P PDCD2L RAB3IL1 PLAUR C11orf68 SPRR1B TMEM92 FSTL3 DISP2 DHX37 DMBT1 NAGS FAM131C HK2 FST TRMT61A TOR4A FOSL1 SLAMF9 IFRD2 JMJD4 SNAI1 LRWD1 MGLL RASD1 TUBB3 ECM1 LHX5 SMTN RBM19 SERPINB8 GPAT3 HS3ST3B1 PES1 POLR1G ZNRD2 PI3 MAP3K9 HIC1 IL1A APC2 LOXL3 FAM89A AOX1 PHLDA2 DOHH HS3ST1 SLPI JUN INSC XDH NTMT1 PRSS3 NAV3 PRR5 DDX51 RHCG SH2D3A SPRR2E MALL DUSP5 HBEGF NOC4L BDKRB1 CRCT1 COL13A1 FOXD1 NSUN5 TNFRSF12A RAPGEF3 SOX9 LHX6 TWIST2 FCMR TGM1 PPRC1 KANK4 IL13RA2 IL32 HOXC11 MED24 RRP12 S100A16 INSYN2B C1QTNF1 CTXN1 NOP2 SHB ZNF593OS G0S2 TMEM265 CITED4 EPOP ADAM8 CYP24A1 ABHD11 AEN MICAL2 LETM2 EOMES KRT6C CDH11 FAM20C OR2W3 NIPAL4 KCNJ12 IRAK2 HYI HES5 KLF7 ENTR1 MAP7D1 HKDC1 SH3TC2 EHD1 SPRYD3 HBB ZNF696 DHX34 MARS2 H2AC16 SH2D2A CXCL8 PALD1 HSPA6 MARCHF4 FZD9 BYSL TICAM1 PDLIM2 KRT81 MRTO4 FOXF2 ETV4 KRT6B MMP3 KBTBD11 PRDM12 NR1D1 GPRC5A ARHGDIA H3C4 PMF1-BGLAP SEMA7A GJC2 PTGES NFKBIZ DKK1 SMOC1 LCE3D TNIP1 LENG9 GRK5 SLC39A4 OSBP2 HGS CCDC86 BMP2 LOC128706666 FNDC11 ADRA1D UPP1 KRT75 GSDMA EFHD2 CXCL3 CCDC85B ANGPTL4 POLR3H CASP14 CEACAM1 PHLDA1 KLK10 CSNK1E TWNK FOXC2 HSPA8 RCN3 CWH43 IER3 SNCB H3C12 DUSP7 MESP1 MDFI SPRY4 MYEOV DUSP2 ELOVL1 GJB3 CDC20 MYO7B ZBED2 PERM1 PUS1 DDN ATAD3A ROBO3 NRCAM ZNF593 TRABD2A SLC20A1 CXCL1 KIAA1549L SCO2 YRDC ETS1 MAFF F3 CHD5 CAPN12 PRDM8 APBA2 ORAI1 SPRR2D PPAN STX1A RFTN1 PNP BOP1 RNASE7 TYMP ROBO4 GOLGA7B CARMIL2 POPDC3 LAMC2 TGFA PTRH1 SERPINB2 CCN2 RHEBL1 NDUFC2-KCTD14 KRT6A KLC2 CDYL2 SLX9 INHBA SLC45A3 MRM1 HMOX2 ANTXR2 CDA TNFRSF10A CACNA1A FGFBP1 ALOX15B TNS4 ODC1 CTU1 GAL PLEK2 HTR7 RTN2 MRGPRX3 DNAAF19 HBA1 EGR3 GREM1 PGF QRFPR FCRLB DLX2 MON1A IFI27 DLL4 LHX1 IVL MSX1 IER2 EEF2KMT SCARF2 BMP6 LRRC10B WNT10B PREX1 FGF5 ZNHIT2 GRWD1 DNMBP CAPN15 PIK3AP1 VGF SLCO4A1 TBC1D30 PLCB2 TOMM40 CXCL2
Column: 41514_2025_259_MOESM4_ESM.xlsx-DN_stiff_vs_native-Unnamed_1

Genes (534): ZC3H6 COMMD8 PDK4 MIER1 TMEM106B SLITRK6 SGO2 LGR6 PLOD2 PLCE1 COL8A1 MBNL3 VIPR1 TRPV4 DNAI3 GLCE LMBRD2 MIB1 INPP5D ZNF439 ALDH3A1 ETAA1 GAS1 USP2 SDK2 SORBS2 ADAM22 PCMTD1 MAP2 TMEM123 FRK LYST APPL1 ALCAM WNT5B GRAMD1C SCHIP1 DISP1 ZNF354C C1QTNF5 CXXC5 CCDC144A DCUN1D1 MBNL2 FAM161A CLEC2D LCA5 HOOK1 RRM2B ZNF43 CEP44 AK9 UBR3 ZNF540 FAM47E IFT74 UFL1 MAML2 CCPG1 PLXDC2 TNFSF10 FOXN1 TMT1A SLCO2A1 ATM SLC25A40 SESN3 HPGD MPP7 IFITM10 TUT4 TTK AGL ZNF181 SERPINA3 DNAJB4 PGAP1 CROT ANK3 CD164 CEP112 ETV1 SERPINB13 ANK1 PIGK C5AR1 TBC1D8B ZNF117 TPPP3 RBIS ADD3 SYCP2 EDIL3 SLC38A4 ZNF184 PPM1E MANEA EPHA7 SLC2A4 TLCD4 MATN2 ZNF107 BLTP1 ARAP2 KCTD16 NR1D2 STAG2 UBL3 CAVIN2 LPAR6 NUCB2 CENPF GMCL1 ZNF253 EGLN3 MDFIC WNT4 ZNF20 SMIM14 MEGF9 ZNF763 ESCO1 DMRTA1 KCNJ2 VPS13A TPK1 PPM1L ZNF440 ARRDC3 KRT19 DISP3 TMEM67 PROS1 TSGA10 PUS10 TP53INP1 FBXO32 ASPM TMTC3 CTDSPL2 TEX15 GIN1 SCOC ZNF678 ZNF112 CEL ZBTB10 KTN1 TENT5C CAMK4 SUCO ZSCAN31 RCBTB2 ZNF260 SLC2A10 GPR155 FAM76B ARHGAP28 NEBL CENPQ SPATA17 XRCC4 ATP8A1 GLCCI1 TMX3 ST8SIA6 FAM151B ITGB3BP SEMA6D DNAJB14 CDK19 IGIP ZC2HC1A SLC26A2 DZIP3 ZBTB16 SLC1A1 ZGRF1 GASK1B DEK MAFB RNF150 TREX2 SERPINF1 CAMK2B SPAST SYTL2 SNX4 IFIT3 COPS2 RETREG1 PRKAA2 TMED7 C21orf91 ZDHHC20 LMAN1 MIPOL1 FAT4 ZCWPW2 OLFML2A ADAM32 RASSF9 SLC2A5 DPY19L4 CCDC121 HOXD9 BMP7 DNAH5 ELMOD2 CUL4B TGFB2 VPS13C DCPH1 TOP2A ZNF100 ZNF10 DEPDC1 ENPP5 HOXA13 ZNF180 ZNF138 ZFP14 ZFP37 CLDN2 DENND4C PLEKHF2 EPS8 EXOC6 ZDBF2 CEP162 CXADR CLK4 TFCP2L1 MACROD2 PLSCR4 ARB2A PLAG1 TSC22D3 ANOS1 ACADSB HLTF LEPR BRCA2 KRT15 ZNF214 PELI2 RAB30 SMC2 ZNF780A UGT1A6 TTC3 CNTLN UGT1A7 IFT80 MEIOC HSPA13 AEBP2 XKRX LFNG MAP2K6 CCDC102B PSAPL1 SMPDL3A SENP7 TCP11L2 PCGF5 HSPA4L DCP2 CNTNAP2 SLC15A2 CD109 TP73 TMX1 ZNF320 ABCA5 CYP39A1 ZNF136 VSNL1 STK32A SOS1 KIF27 PLCB1 SPOCK1 CETN3 GHR BTBD8 ZNF709 PRKG2 BRMS1L EAF2 EPHB6 CARF TG CYP1B1 FKBP7 SOX6 FIBIN ZNF714 SSX2IP SLC44A5 SMC5 P2RX6 PDE4D TPPP SCAMP1 TMCC2 ATP7A CCDC82 RNF128 SPATA6 COL6A6 PRKACB TRIQK SPDEF STON1 MIER3 SERTAD4 ATOSA G2E3 MOXD1 ARHGAP5 WDR72 MNS1 MLLT3 ATRX CDC50A CST6 OSBPL8 HS2ST1 KIF18A AKAP6 SULT1E1 LCA5L KRCC1 DNAH6 CD302 ZNF704 ZNF680 GBP6 ALG10B ZNF273 KIAA0825 PADI3 LAMP2 SMIM10L2A LOX P2RX7 FAXDC2 AMOT KLF9 SAMTOR SYNE1 LIFR GAB1 SLC39A10 MAF DAAM1 ARL6 TRPV6 CCDC169 FAM227A TFPI VAV3 BMF PLEKHA1 CEP350 WNT6 PRRG4 FAM171B GNG2 UGT1A1 CREBRF RNF152 SH3BGRL KIF20B GTF2IRD2 ZNF658 COBLL1 FAM13A TTC33 FGD4 SASS6 ZMYM2 MXRA5 CPD DDX60 NHLH2 SULF1 NDUFA5 PIERCE2 TMEM65 CYP4X1 TMEM178B CKAP2 ZNF280D CCDC126 CYRIA ZNF484 DCUN1D4 CCDC186 CDK1 CHD9 AKAP9 ZNF608 BBOX1 DNAJC28 SLC2A12 ADAMTS7 KLHL4 CRYBG3 NWD1 ITGB6 SNX16 KIT SEMA3C ZNF429 TRIM6 ZNF92 IFIT2 AGR2 ZNF546 ZNF483 SLC25A27 PPP2R3A RGS5 CLGN ZNF254 ITGAV REL FZD6 EEIG2 WNT5A ZNF148 HMMR C5 ATXN3 ALDH1L1 WNT3A ELAVL2 AMT EFEMP1 NEURL1B ZNF654 PIK3R3 ZSCAN23 CEP70 ZNF518A RCOR3 LIN9 MEF2A CEP290 SLC16A14 TBL1XR1 IL6R PTAR1 SAMD5 CYS1 ZNF644 PDIK1L ZMAT3 RIMBP3 FGF1 CADM1 SYT12 PDE5A ESCO2 PFDN4 EMB LYSMD3 TRIM2 POLK CSRNP3 POLI TIA1 ZNF25 SWT1 ZNF606 CERS6 CDKL2 ABRAXAS1 SCNN1G EFCAB7 CPAMD8 KCNMB4 GLT8D2 TLR3 ARL5B ITGB8 MTUS1 CFH B3GAT2 C4orf33 RBBP8NL GXYLT1 PBX1 NXT2 SLC2A13 CEP126 SESN1 SLF1 ZNF713 DUSP19 ZFYVE16 PTEN CCDC14 SLC27A2 ETFRF1 RBP1 KLHDC1 CUL5 CCP110 DOCK11 UGT1A3 LCORL CILK1 NINJ1 TENT5A OXR1 RORA CACNB4 BGN ZNF519 STXBP3 ZNF487 CCNI2 COL5A2 IL6ST ARL5A KBTBD3 UTRN PIK3R1 CADM2 ZBTB41 ZNF292
Column: 41514_2025_259_MOESM5_ESM.xlsx-UP_stiff_vs_native-Supplementary_data_4_DEGs_in_Endo180-KO-acini_in_stiff-BM_versus_native-BM

Genes (534): PIERCE2 CEP126 MBNL2 FAM171B DNAH6 STON1 KIAA0825 POLK NPIPA6 CPD C4orf33 RBBP8NL EXOC6 CD109 SMPDL3A SLC25A27 NEURL1B CLEC2D CD302 TSGA10 CAMK2B FIBIN PSAPL1 MACROD2 PPM1L ITGB6 SMIM10L2A SULT1E1 KCTD16 SOS1 TBL1XR1 SLC15A2 MPP7 CENPF FAXDC2 ETFRF1 ZNF136 PIK3R1 PBX1 GLT8D2 CETN3 G2E3 OSBPL8 ZFP37 CACNB4 SENP7 MAFB RCOR3 PLCB1 EPHB6 MLLT3 NHLH2 CFH CNTLN CILK1 ZNF148 CCDC121 TLCD4 SWT1 TMX3 SEMA6D ZNF92 ST8SIA6 ZNF254 CCDC169 MNS1 CLDN2 TRIM6 IFIT3 RCBTB2 TPPP CCP110 SYT12 SESN3 WNT5A KLHDC1 CKAP2 WDR72 ADAMTS7 SDK2 ALG10B AK9 PPP2R3A ZNF484 SLC25A40 PDE4D TMTC3 RETREG1 CCDC14 EFEMP1 C5 PTAR1 CPAMD8 CEL CADM1 HS2ST1 GLCCI1 CRYBG3 TP53INP1 TEX15 ZNF678 TMT1A ZSCAN31 FBXO32 SLC38A4 DEK PCGF5 P2RX6 EAF2 SLC44A5 SLC2A4 KTN1 SLITRK6 COBLL1 MIER3 CCNI2 SPATA6 C1QTNF5 DNAI3 TIA1 FAM76B EFCAB7 WNT6 MAP2 RBP1 CUL5 VPS13A IFIT2 TRIM2 TMCC2 MTUS1 CROT EDIL3 KRCC1 LFNG ETAA1 ANOS1 CCPG1 PIK3R3 ARL5A TFCP2L1 RAB30 CHD9 SLF1 CENPQ ZNF280D IFT74 AGR2 ZNF25 HSPA13 DUSP19 COL8A1 UGT1A6 ZBTB16 PTEN TOP2A CADM2 ATXN3 ALDH3A1 ZNF518A MAP2K6 ATP8A1 COMMD8 ITGB8 FAM13A RORA KLHL4 DOCK11 PIGK PLOD2 SCHIP1 STXBP3 SSX2IP ZDBF2 STK32A COL5A2 ZNF644 PDE5A WNT4 ZNF654 ZGRF1 P2RX7 ARL5B TMEM106B SCNN1G SLC39A10 ZNF107 TPPP3 SMC2 TREX2 DPY19L4 AKAP9 CDKL2 UBL3 TTK LIFR TENT5C ZNF354C BBOX1 FAM151B FAM47E ZNF709 SNX16 CYP1B1 TUT4 RRM2B B3GAT2 TLR3 SLC2A12 PLEKHF2 CAMK4 SLC2A13 DZIP3 KIF18A SPATA17 GAS1 ABCA5 RBIS SMIM14 ZNF320 TNFSF10 ZBTB10 ARHGAP5 CEP162 IGIP ZNF606 CEP70 ZNF658 ZMAT3 SYTL2 ARRDC3 HMMR ZFYVE16 LYSMD3 CLGN HOOK1 PRKACB SLC2A10 HPGD ZC2HC1A ZNF100 ABRAXAS1 IL6R ENPP5 C5AR1 BTBD8 KBTBD3 FRK GASK1B APPL1 EEIG2 DDX60 LAMP2 LYST AEBP2 TBC1D8B CYRIA NXT2 UGT1A7 ARL6 ZCWPW2 SPAST RIMBP3 CNTNAP2 COL6A6 DNAJB4 VSNL1 ZNF184 KIF27 CST6 NWD1 PPM1E MOXD1 TMEM67 UFL1 CEP290 SNX4 MANEA NR1D2 PLSCR4 GNG2 TTC3 ZNF519 GHR VPS13C FAM227A CCDC102B NDUFA5 GTF2IRD2 GPR155 CDC50A KRT15 TG SULF1 PFDN4 SGO2 ARHGAP28 TMEM65 AMOT SORBS2 GRAMD1C SUCO ZNF43 LMBRD2 SLC2A5 RGS5 CTDSPL2 CERS6 AKAP6 PLAG1 AGL LGR6 ADD3 SLC16A14 ELMOD2 ZNF273 GIN1 LCA5 OLFML2A ZNF439 ATP7A CCDC126 LOX TRPV6 HOXD9 MEGF9 HOXA13 CCDC144A MAML2 ACADSB CUL4B ZNF260 PRRG4 ZMYM2 XRCC4 KIT PELI2 RNF128 DENND4C MAF CREBRF SLC26A2 TMED7 KCNMB4 ANK3 LEPR ITGAV BRCA2 ATRX DEPDC1 SLC27A2 PCMTD1 DNAH5 TSC22D3 ZC3H6 IL6ST TGFB2 SCOC DISP3 LPAR6 GAB1 BRMS1L SH3BGRL CLK4 ESCO2 MBNL3 ZNF10 USP2 ALDH1L1 FKBP7 ZNF214 ZNF704 ANK1 LIN9 IFITM10 CARF ZNF540 CYP4X1 RNF150 GMCL1 PADI3 DISP1 BMF MEF2A SYNE1 WNT5B CDK1 PGAP1 NEBL DNAJB14 FAM161A DCUN1D1 IFT80 VIPR1 PROS1 ZNF780A ADAM22 SERTAD4 KLF9 ZNF112 OXR1 UBR3 DAAM1 CEP350 SASS6 ZNF487 PLXDC2 UGT1A1 EMB PUS10 ZNF253 SYT15B CCDC186 RASSF9 CEP44 DNAJC28 ZNF546 TTC33 TRPV4 ZNF138 ZBTB41 MEIOC TMEM178B DCUN1D4 ARB2A NINJ1 CCDC82 CXADR STAG2 ZNF713 ZNF608 WNT3A SPOCK1 SAMTOR SAMD5 MIPOL1 FOXN1 BGN PLEKHA1 ESCO1 SPDEF RNF152 CYS1 TMEM123 COPS2 AMT ADAM32 TP73 INPP5D GBP6 TFPI MATN2 FZD6 LMAN1 TCP11L2 SLCO2A1 ZNF180 ZDHHC20 BMP7 LCA5L CDK19 ZNF292 FGD4 KIF20B REL SERPINB13 PRKAA2 GLCE TMX1 DCP2 NUCB2 ZSCAN23 MXRA5 SYCP2 POLI MIER1 TENT5A EGLN3 SLC1A1 EPHA7 FAT4 SERPINF1 ZNF483 ZNF714 PLCE1 SEMA3C CAVIN2 ELAVL2 CXXC5 ZNF763 ETV1 ITGB3BP GXYLT1 SCAMP1 VAV3 HSPA4L ZFP14 PDK4 CSRNP3 SESN1 KRT19 ZNF429 CYP39A1 PRKG2 SOX6 CD164 LCORL FGF1 MDFIC SERPINA3 KCNJ2 ARAP2 TPK1 BLTP1 EPS8 ZNF20 ALCAM ZNF680 DMRTA1 ASPM ZNF440 ATM XKRX C21orf91 UTRN HLTF ATOSA ZNF181 DCPH1 TRIQK SMC5 PDIK1L CEP112 MIB1
Column: 41514_2025_259_MOESM5_ESM.xlsx-UP_stiff_vs_native-Unnamed_1

Genes (265): CSF3 RASA4B NOG PHLDA1 ICAM4 KANK4 HOXB9 CFAP157 ESM1 KBTBD11 C17orf67 IRAK2 TMEM171 SPRY4 SAMD11 IFI27 CPLX1 SULT2B1 SERPINB2 METRNL IGSF9B HPDL DHRS2 ALOX15B IL32 TGM1 C11orf96 H2AC15 ROBO4 S100A8 ODC1 KLK10 UPP1 PRR9 CARMIL2 MYH14 TTC9 EEF1AKMT4 FOXD1 FOSL1 RGS16 RHCG PPP2R2C MX1 RAB3IL1 IVL CXCL1 ZBED2 GJB3 SMOC1 BOLA2B HS3ST2 HOXD13 OAS1 NR4A1 KRT6B DLC1 COL13A1 CTXN1 FAM89A TNFAIP3 FZD8 BCAR3 ARG2 XDH AQP3 CXCL8 KRT1 ADRB2 SH2D3A ID2 GSDMA HBEGF TGFA SMKR1 SACK1A HCAR3 CCDC85B SMOX IL1B GPRC5A SH2D5 CCDC86 RNASE7 TMEM265 IRF9 TMEM45B SMTN DDN APC2 ADRA1D KLK7 IL1A LCN2 HS3ST1 S100P NCCRP1 JPH3 SEMA7A H3C4 PI3 ACTL10 PRDM12 LGALS7B SPRR2A ARNT2 FOXF2 KCNJ12 SLAMF9 NAV3 FAM220A HS3ST3A1 RELN NPIPA9 CEACAM1 EPHA2 HTR1D MYO7B KRT75 BCL2L1 ID4 NOP16 LENG9 NGF BCL2L2-PABPN1 C2CD4C TWNK SLC16A2 MAFF EFR3B RAPGEF3 KIF17 TMEM158 FAM20C GJB4 SOCS1 PTGES ASPNAT NRCAM SPRR2D TUBAL3 HIC1 DUSP2 GREM1 TMEM92 PTHLH CXCL2 TBC1D30 PRDM8 SPRR1B OR2W3 SPRR3 MRGPRX3 CRCT1 PRRX2 ETS1 UNC13D KRT81 FOXC2 IFNK OSBP2 ZNF239 VGF HES5 TTLL11 DUSP4 CITED4 FOXD2 FLNC N4BP3 F3 ID1 IL11 FJX1 SPHK1 RELB DLL3 JUN EDNRA SERPINB3 BMP6 PTGS2 DLL4 NCF1 BDKRB1 ADAM8 ATAD3B NEURL1 KLK6 SLPI CDA GCNA H2AC18 MMP3 PGBD5 INSC CXCL3 TM4SF19 SLCO4A1 OSR1 WNT10B LRFN1 PLXNA2 GDA RRP9 ZNF365 NCF2 HSH2D FZD9 HCLS1 NOL6 PLD6 FRMD3 NFKBIE PRDM1 ECM1 CYP24A1 IGFL1 MESP1 ITGB3 AEN KRT6A SH2D2A THBS1 SOCS3 TFR2 GPR3 INHBA PIK3AP1 FOSB UFSP1 SPRR2E FST GRAMD1B BMP2 S100A9 EHD1 GAL DLX2 KIF21B NIPAL4 IFI6 HAS3 H4C6 FNDC7 CDC42EP2 DUSP5 DNAH3 LCE3D SERPINB8 SNAI1 MAPK8IP2 KRT6C A2ML1 CDH16 EDN1 MICAL2 ASPRV1 SLC44A4 PALD1 DSCAM SNCB PRSS3 YRDC PREX1
Column: 41514_2025_259_MOESM5_ESM.xlsx-DN_stiff_vs_native-Supplementary_data_4_DEGs_in_Endo180-KO-acini_in_stiff-BM_versus_native-BM

Genes (262): KCNJ12 GPR3 GDA CCDC85B FOXC2 SPRR2A DLL4 CXCL2 IL32 TUBAL3 IL1B SH2D2A PTGES BMP2 ZBED2 CARMIL2 TM4SF19 ID4 LRFN1 ODC1 MMP3 CYP24A1 RAPGEF3 BDKRB1 SLCO4A1 C17orf67 CSF3 IRAK2 FOSB MICAL2 NGF GAL KIF17 CDC42EP2 SLC44A4 FZD8 ALOX15B FOXF2 IVL SOCS3 SMOC1 NCF1 MRGPRX3 SOCS1 SPRR1B TGM1 DLX2 ZNF239 YRDC GJB4 NIPAL4 RHCG KANK4 BCAR3 NEURL1 KBTBD11 SMOX DHRS2 SULT2B1 ID2 IGFL1 PRDM1 ID1 ZNF365 CXCL8 DUSP2 TMEM265 SACK1A FNDC7 ICAM4 PALD1 PRR9 HIC1 HBEGF FOXD1 SLC16A2 PTGS2 IGSF9B H3C4 IL11 PRDM12 HES5 OSBP2 ETS1 SNCB GCNA KLK7 MX1 C2CD4C IFI27 SPRR2D RNASE7 SH2D3A H2AC15 SPRR2E EEF1AKMT4 ARNT2 TMEM45B NOL6 LCE3D OSR1 SMTN CRCT1 FJX1 XDH DNAH3 SERPINB3 TMEM158 SLPI KRT6C UPP1 FST FLNC PGBD5 HTR1D GREM1 ROBO4 SERPINB8 N4BP3 AQP3 KRT1 UFSP1 VGF ARG2 CXCL3 RELN MYH14 TBC1D30 HOXD13 NCF2 DLL3 ASPNAT SERPINB2 GPRC5A RASA4B CTXN1 S100A8 LCN2 NR4A1 DSCAM BMP6 DUSP5 RGS16 PPP2R2C PRRX2 WNT10B KLK6 JPH3 THBS1 NOG KRT75 F3 PTHLH ADRB2 CDA PRDM8 MAPK8IP2 OR2W3 EDN1 CITED4 IL1A TGFA OAS1 ECM1 H4C6 RAB3IL1 FOXD2 FAM89A TMEM92 SPRY4 RRP9 EFR3B PIK3AP1 CEACAM1 IFNK KLK10 HOXB9 HAS3 ADRA1D NCCRP1 IRF9 AEN HCLS1 ESM1 BCL2L2-PABPN1 EDNRA DLC1 KIF21B SEMA7A TTLL11 TMEM171 LGALS7B APC2 CDH16 C11orf96 S100A9 NRCAM S100P CPLX1 MESP1 ADAM8 PLXNA2 DUSP4 A2ML1 FAM220A PRSS3 CCDC86 MAFF HS3ST1 LENG9 GJB3 TNFAIP3 PREX1 CXCL1 KRT6B FOSL1 JUN RELB SPRR3 MYO7B FRMD3 IFI6 BCL2L1 FZD9 SNAI1 NPIPA9 TFR2 ATAD3B TTC9 SPHK1 INSC PHLDA1 HSH2D CFAP157 ITGB3 NFKBIE KRT6A DDN TWNK EHD1 KRT81 GSDMA SLAMF9 SMKR1 METRNL COL13A1 HS3ST2 NOP16 INHBA HCAR3 PLD6 PI3 BOLA2B NAV3 GRAMD1B HPDL FAM20C SH2D5 UNC13D EPHA2 HS3ST3A1 SAMD11
Column: 41514_2025_259_MOESM5_ESM.xlsx-DN_stiff_vs_native-Unnamed_1

Genes (47): OGN NMRK1 VANGL2 RAD51AP1 FANCM MT-CYB MT-ND2 TBC1D32 SCNN1B ZNF396 TSLP MT-ND4L LASP1NB ZNF415 SPTSSB MT-ND4 TTC14 DEPTOR SLC7A11 MARCHF1 SCAND3 MT-ND6 MT-ND3 ZNF248 NBEA ZNF91 ARID4A MT-CO2 MT-ATP6 LSM8 DST CFAP70 ECM2 ADSS1 MT-ATP8 ERV3-1 MT-ND1 ZNF563 PAPLN ANKRD36C CFAP44 RGPD8 MT-ND5 PLIN4 KLF15 ATP10A ANKRD26
Column: 41514_2025_259_MOESM6_ESM.xlsx-47_UP_DEGs_Ctrl_Wt-Supplementary_data_5_DEGs_in_Wt_Ctrl_intersect_and_KO_only_stiff-BM_versus_native-BM

Genes (36): ECM2 SPTSSB KLF15 ERV3-1 TSLP CFAP70 OGN VANGL2 LSM8 ATP10A CFAP44 PAPLN SCNN1B ZNF91 LASP1NB FANCM ANKRD36C NBEA RGPD8 ZNF563 TTC14 ZNF415 DEPTOR ADSS1 MARCHF1 DST ZNF248 TBC1D32 NMRK1 SLC7A11 PLIN4 RAD51AP1 ZNF396 ANKRD26 SCAND3 ARID4A
Column: 41514_2025_259_MOESM6_ESM.xlsx-47_UP_DEGs_Ctrl_Wt-Unnamed_1

Genes (9): SDCBP2 KLF7 MSX1 ALPP ZNF320 G0S2 PLCB2 GOLGA7B NDUFC2-KCTD14
Column: 41514_2025_259_MOESM6_ESM.xlsx-10_DN_DEGs_Ctrl_Wt-Supplementary_data_5_DEGs_in_Wt_Ctrl_intersect_and_KO_only_stiff-BM_versus_native-BM; 41514_2025_259_MOESM6_ESM.xlsx-10_DN_DEGs_Ctrl_Wt-Unnamed_1

Genes (115): DCPH1 GIN1 KTN1 BRMS1L CCDC121 SMC2 DEK UBR3 DISP3 B3GAT2 CENPQ ZNF487 SMIM10L2A INPP5D TMX1 ZNF25 SPDEF ANK1 ESCO2 ST8SIA6 COL5A2 SLC15A2 ITGB6 CYS1 GXYLT1 AEBP2 SMPDL3A FGD4 TTK PLOD2 SCAMP1 SERPINF1 CNTLN CCDC169 GAB1 SLITRK6 CENPF IFT80 IFT74 PRKACB UGT1A1 AK9 CDKL2 VSNL1 TEX15 EEIG2 UFL1 SLC2A13 RIMBP3 EFEMP1 ADAM32 TREX2 SNX4 ZNF136 SLC16A14 AKAP6 ZNF704 ALCAM DNAI3 KIF20B CAVIN2 NWD1 PIERCE2 ADAMTS7 XRCC4 CUL4B ZNF714 TG IFITM10 MOXD1 GLT8D2 CLDN2 ZNF320 EFCAB7 ESCO1 SH3BGRL FAM171B APPL1 CCNI2 SLC1A1 KCNMB4 TSGA10 OSBPL8 KIF18A PCGF5 TPK1 SPAST SERTAD4 ZNF180 ARL5A POLK P2RX6 NHLH2 PPP2R3A ZNF439 PRKAA2 SPOCK1 ZNF540 HOXA13 SASS6 SLC39A10 CROT FAM151B EMB ZCWPW2 ZNF483 ZNF92 COMMD8 AMT EGLN3 SMC5 SPATA17 ELAVL2 RCBTB2 MDFIC
Column: 41514_2025_259_MOESM6_ESM.xlsx-119_UP_DEGs_KO_only-Supplementary_data_5_DEGs_in_Wt_Ctrl_intersect_and_KO_only_stiff-BM_versus_native-BM; 41514_2025_259_MOESM6_ESM.xlsx-119_UP_DEGs_KO_only-Unnamed_1

Genes (66): SERPINB3 RASA4B KIF17 ZNF239 SOCS3 PLD6 TM4SF19 HOXB9 SPRR3 MYH14 C11orf96 SMKR1 HCLS1 PTGS2 H2AC15 ICAM4 BCL2L2-PABPN1 CDH16 H4C6 SOCS1 IFNK RELB NCCRP1 CPLX1 KIF21B KLK6 GDA NEURL1 DNAH3 NFKBIE NCF1 TTC9 FLNC FNDC7 LCN2 ASPRV1 ADRB2 EDNRA FOXD2 METRNL FAM220A SLC44A4 ARG2 SMOX ITGB3 KLK7 PRDM1 HCAR3 CFAP157 C2CD4C EDN1 AQP3 HTR1D UNC13D RELN LRFN1 HOXD13 C17orf67 KRT1 NR4A1 BOLA2B TFR2 GCNA JPH3 SAMD11 OSR1
Column: 41514_2025_259_MOESM6_ESM.xlsx-71_DN_DEGs_KO_only-Supplementary_data_5_DEGs_in_Wt_Ctrl_intersect_and_KO_only_stiff-BM_versus_native-BM

Genes (65): TM4SF19 HOXD13 SLC44A4 NR4A1 C17orf67 MYH14 CDH16 ICAM4 HTR1D UNC13D FLNC ARG2 HOXB9 TTC9 FAM220A ADRB2 SAMD11 H2AC15 FNDC7 JPH3 BCL2L2-PABPN1 METRNL HCAR3 NFKBIE NCF1 KLK7 SPRR3 ITGB3 GDA C11orf96 CFAP157 ZNF239 NCCRP1 GCNA PRDM1 PTGS2 DNAH3 LCN2 RELB C2CD4C RASA4B FOXD2 EDNRA LRFN1 AQP3 BOLA2B KRT1 PLD6 H4C6 OSR1 SERPINB3 RELN TFR2 EDN1 KIF21B SMOX KLK6 SOCS1 HCLS1 SMKR1 CPLX1 NEURL1 SOCS3 KIF17 IFNK
Column: 41514_2025_259_MOESM6_ESM.xlsx-71_DN_DEGs_KO_only-Unnamed_1

Paper: PMC12318007 (part 2 of 2)
